Paper: PMC6172394
Source: Rummagene, which extracts columns of genes from supplementary tables. Genes are given as human symbols even where the study used another organism, and not in the table's order.

Column: mmr-18-05-4446.nxml--Hypermethylated_genes
Caption: top 20 differentially hypermethylated and hypomethylated sites and genes are presented in the Tables I**V**  Top 20 significant hypomethylated CpG sites and genes within differentially methylated regions in Huh7 cells when compared with L02 cellsWDR76PLXND1NPR3PRDM8–LASP1MMP9DKK1SLC25A42SDCBP2SIX2ARSG; SLC16A6FJX1DNAJB1RB1GAS1C7orf50AHCYL1NPTX1STC2
Genes (17): BCL2 BCL3 BDNF DYDC2 ERBB4 GPC6 LRFN2 MEIS2 NKX6-2 PAX6 PCDH8 PCDH9 SALL4 TCF21 ZBTB32 ZCCHC24 ZIC4

Column: mmr-18-05-4446.nxml--Hypomethylated_gene
Genes (18): AHCYL1 CHLSN DKK1 DNAJB1 FJX1 GAS1 LASP1 MMP9 NPR3 NPTX1 PLXND1 PRDM8 RB1 SDCBP2 SIX2 SLC25A42 STC2 WDR76
